Source: Rummagene, which extracts columns of genes from supplementary tables. Genes are given as human symbols even where the study used another organism, and not in the table's order.

Genes (320): A2M ABCA1 ABCD2 ADAM28 ADD2 ADORA2B ADRB2 ADTRP AFF2 AGPAT4 AK1 AK5 ALDH1A2 ALDH3B1 ANXA6 APOL1 APOL3 APOL4 AQP9 AREG ARID5A ARID5B ARMC9 ASB2 ATP6V0D2 ATP8B4 B3GALT2 B3GNT5 B4GALNT4 BCL2L14 BCL6 BEST1 BIRC3 C13orf46 C3 C3orf52 C5AR1 CAMKK1 CARNS1 CCL2 CCL24 CCR1 CCR10 CCR2 CCR8 CCRL2 CD101 CD109 CD14 CD163 CD1C CD1E CD200R1 CD207 CD274 CD300LB CD40LG CD7 CD82 CD9 CDKL1 CEBPB CENPM CES1 CHI3L1 CHST15 CILP2 CLEC7A CLIC5 CLMB CLN3 CLU CMTM8 COL9A2 CPT1A CRIP2 CRTAM CSTA CTSL CX3CR1 CXCL10 CXCL11 CXCL5 CXCL9 CXCR3 CXCR4 CYGB CYP1A1 CYP27A1 DAB2 DAPK2 DBH DCSTAMP DDIT3 DDIT4 DHCR24 DLK2 DMTN DOK3 DPYSL3 DRC2 DSC1 DUSP1 E2F3 EFEMP2 EGLN3 ELFN2 EMP1 EPHA1 EPSTI1 ERMN ETV7 FABP4 FABP5 FAM171A1 FAM20A FAM20C FAM89A FASLG FBP1 FBXO10 FCER1A FCGBP FCGR2A FCN1 FCRL6 FGF9 FGL2 FGR FKBP5 FLT1 FSD1 FTH1 GAS7 GBP1 GBP4 GBP5 GCSAML GM2A GPC4 GPNMB GPR15 GPR174 GPR68 GREM1 GREM2 GSDME GTF2IRD1 GZMA GZMK H3C6 HCAR2 HSD3B7 ID3 IER5L IFI44L IFIT3 IGSF6 IKBKE IL12RB1 IL15 IL18R1 IL1RN IL23A IL3RA ILDR2 INPP1 IRAK3 IRF1 IRF8 ITGA2 ITGAX ITGB5 ITGB7 JUN KIFC3 KISS1R KLHL3 LGALS3BP LHFPL2 LILRB4 LMNA LPAR3 LPCAT3 LPL LPP LRFN2 LRRC25 LRRN3 LTB MAFB MARCHF3 MARCKSL1 MCAM MCEMP1 MERTK MGAT3 MGST1 MITF MMP12 MMP14 MMP19 MPEG1 MRAS MSR1 MYCL MYO1B MYOF NCALD NCR3 NCS1 NDRG4 NEXN NFIX NRCAM OAS1 OAS3 OIP5 PAPSS2 PBX4 PDCD1LG2 PDK4 PDZD2 PEG10 PHACTR1 PKIB PLA2G7 PLAT PLAU PLB1 PLEKHG2 PLIN2 PLPP3 PLXDC1 PMEPA1 PMP22 PRCD PRSS23 PRSS35 PSD PTGDR2 PTPRN2 RAB20 RAB37 RAP1GAP2 RASGRP3 RASSF6 REN RIN2 RNASE1 RND1 RNF130 ROM1 RTP4 SAMD4A SAMD9L SBNO2 SDC2 SDK1 SEMA6B SFMBT2 SH3PXD2B SH3RF3 SH3TC1 SIPA1L2 SIRPG SLAMF8 SLC11A1 SLC1A1 SLC1A3 SLC37A2 SLC4A10 SLCO2B1 SLCO4A1 SMAP2 SMOX SNX9 SOCS3 SORT1 SPON2 SPP1 SPRY2 ST14 STAP1 STAT1 SYNPO2 SYTL3 TAF4B TAFA1 TASL TEAD3 TENM1 TGM2 THBD THBS1 TIFAB TIMP2 TLR3 TLR4 TMEM119 TMEM150C TMEM178B TMEM272 TNFRSF13C TNFSF8 TNS3 TSC22D3 UAP1L1 UBASH3B UPP1 VAT1L VIPR2 WNT10A XAF1 XKRX ZBTB16 ZNF683 ZNF697 ZNRF1 ZSCAN31
Column: mmc2.xlsx-TB-PE_vs_Unstimulated-row_names; mmc2.xlsx-TB-PE_vs_Unstimulated-gene_id; mmc2.xlsx-TB-PE_vs_Unstimulated-gene_name

Genes (2288): A2M A4GALT AASS ABCA1 ABCA7 ABCB1 ABCF2 ABCG1 ABHD14B ABLIM1 ABTB1 ABTB2 ABTB3 ACACA ACACB ACADVL ACBD4 ACE ACER2 ACKR3 ACOT4 ACOT7 ACSL6 ACTG1 ACTN1 ACTR3C ACTRT3 ACVR2B ADA2 ADAM15 ADAM19 ADAM22 ADAM23 ADAMDEC1 ADAMTS10 ADAMTS6 ADAT2 ADCY3 ADCY7 ADD2 ADD3 ADGRA3 ADGRE1 ADGRG5 ADM2 ADO ADRB2 ADRM1 AFAP1L1 AFAP1L2 AFF3 AFMID AGAP1 AGO4 AHCY AHNAK AHR AHSA1 AIF1L AIFM2 AIM2 AIMP2 AK2 AK4 AK5 AK6 AKAP6 AKAP7 AKNA AKR1A1 ALDH1A2 ALDH2 ALDH6A1 ALDH7A1 ALS2CL ALYREF AMD1 AMIGO1 AMOT AMY2B ANK1 ANKH ANKRD13B ANKRD22 ANKRD34A ANKRD37 ANKRD55 ANTKMT ANXA2R AOAH AOC1 AP1S3 APBA2 APBB1IP APOBR APOL4 APOO AQP3 AQP9 AREG ARHGAP12 ARHGAP15 ARHGAP21 ARHGAP31 ARHGAP39 ARHGAP45 ARHGAP9 ARHGDIB ARHGEF11 ARHGEF18 ARHGEF3 ARHGEF4 ARHGEF9 ARID5A ARID5B ARL11 ARMC6 ARNT2 ARPC5L ARRDC2 ARSB ASB13 ASB2 ASCL2 ASIC1 ASPHD2 ASPNAT ASRGL1 ATAD3A ATAD3B ATAD5 ATF3 ATF4 ATF5 ATG9B ATL1 ATM ATN1 ATOSA ATP10A ATP12A ATP1B3 ATP2A2 ATP5MC1 ATP6V0A2 ATP6V0B ATP8A2 ATP8B2 ATXN7L1 AUH AURKA AVEN AVIL AVPI1 AXIN2 AXL AZIN2 B3GALT2 B3GALT4 B3GNT5 B3GNT8 B4GALNT4 B4GALT2 B4GALT5 B4GAT1 B9D1 BACE1 BAIAP2L1 BAIAP3 BANF1 BATF BATF3 BAZ2B BBS2 BCAS3 BCAT1 BCL11B BCL2L1 BCL2L14 BCL3 BCL9L BCS1L BEND3 BEND5 BEX3 BHLHE40 BICDL1 BIN2 BIRC5 BLK BLM BLTP3B BMF BMPR2 BNIP1 BNIP5 BOLA3 BOP1 BRIX1 BRSK1 BSCL2 BTBD19 BTBD2 BTBD8 BTD BTK BTN2A2 BTN3A1 BTN3A2 BTN3A3 BUB1B BYSL C11orf21 C12orf42 C13orf46 C14orf132 C15orf62 C16orf54 C16orf86 C17orf107 C17orf58 C1QBP C1QTNF1 C1orf115 C1orf162 C1orf21 C1orf216 C21orf58 C2CD4A C2orf15 C3 C3AR1 C3orf18 C4orf46 C5 CA11 CA5B CABLES1 CACHD1 CACNA1I CAD CALCOCO1 CALCRL CALD1 CALHM2 CALR CAMK2D CAMK2G CAMK4 CAMSAP3 CAPN5 CAPS CARD6 CARF CARHSP1 CARS1 CASKIN2 CASZ1 CATSPERB CAVIN3 CBLN3 CBX4 CCDC102B CCDC121 CCDC124 CCDC146 CCDC15 CCDC167 CCDC6 CCDC66 CCDC86 CCDC88A CCL17 CCL2 CCL20 CCL24 CCL3 CCL3L1 CCL4 CCL4L2 CCL5 CCM2 CCNB1 CCND2 CCNE1 CCNI2 CCR8 CCR9 CCRL2 CCT2 CCT3 CCT5 CCT6A CCT7 CCT8 CD101 CD109 CD14 CD160 CD180 CD1C CD1E CD200 CD207 CD27 CD274 CD300LB CD320 CD34 CD36 CD38 CD3G CD4 CD40LG CD48 CD52 CD63 CD69 CD7 CD70 CD79A CD80 CD93 CDC14B CDC20 CDC25A CDC25B CDC42BPG CDC45 CDC6 CDCA5 CDH1 CDH23 CDHR1 CDHR3 CDK2 CDK2AP1 CDK4 CDK5R1 CDK6 CDKN1A CDKN2B CDKN2C CDKN2D CDNF CDS1 CDT1 CEBPA CEBPB CEBPE CELA1 CELSR1 CELSR2 CELSR3 CEND1 CENPF CENPK CENPM CENPN CENPU CENPV CENPW CEP112 CEP126 CEP128 CEP170B CEP55 CEP68 CES4A CFAP44 CFAP95 CFH CFLAR CFP CGAS CHAC1 CHAC2 CHAF1B CHCHD6 CHDH CHEK1 CHI3L1 CHI3L2 CHKA CHLSN CHMP7 CHORDC1 CHPF CHRNA5 CHRNA6 CHST15 CHSY1 CIAO2B CIB2 CILP2 CIMAP1B CIP2A CISD3 CISH CITED2 CKAP2L CKB CKS2 CLC CLDN1 CLDN7 CLEC10A CLEC5A CLEC7A CLHC1 CLIC1 CLIC3 CLIC6 CLMB CLN3 CLN6 CLPB CLSPN CLU CLUH CMKLR1 CMSS1 CMTM4 CNIH2 CNKSR3 CNN2 CNNM3 CNPY4 CNTRL COA7 COL27A1 COL5A3 COL6A3 COL9A2 COLEC12 COMTD1 COPRS COPZ2 CORO1C COX17 CPA3 CPA5 CPAMD8 CPNE7 CPVL CPXM1 CR1 CR2 CRELD2 CREM CRHBP CRIP1 CRIP2 CRISPLD2 CROT CRTAM CRTAP CRTC1 CSF1 CSF1R CSF2 CSGALNACT1 CSRNP1 CST3 CSTA CSTF2 CTDSP2 CTH CTLA4 CTNNAL1 CTNS CTPS1 CTSF CTSK CTSL CTSO CTTN CTU2 CTXN1 CUL4B CX3CR1 CXCL10 CXCL13 CXCL16 CXCL5 CXCL8 CXCR2 CXCR3 CYB5A CYBB CYBRD1 CYC1 CYCS CYP1A1 CYP27A1 CYP27B1 CYP2S1 CYP4V2 CYP51A1 CYP7B1 CYSLTR2 CYSTM1 CYTH4 CYTIP DAB1 DACH1 DACT3 DAGLB DBN1 DBP DCAF13 DCHS1 DCPS DCSTAMP DCTPP1 DCUN1D5 DDHD1 DDIAS DDIT4 DDX10 DDX21 DDX39A DENND6B DEPDC7 DEPTOR DESI1 DGAT2 DGKZ DHCR24 DHCR7 DHRS7B DIP2C DISC1 DKK3 DLC1 DLEC1 DLG2 DLK2 DLL4 DMD DNA2 DNAH6 DNAI4 DNAJA1 DNAJB11 DNAJC18 DNAJC2 DNAJC4 DNAJC6 DNASE1 DNM3 DOCK3 DOCK6 DOHH DONSON DPCD DPEP2 DPH2 DPM2 DPP3 DPYD DPYSL2 DPYSL3 DPYSL4 DRAM1 DRC2 DRC9 DSC1 DSC2 DSCC1 DSG2 DTL DTX1 DTX4 DTYMK DUSP10 DUSP19 DUSP2 DUSP4 DUSP5 DUSP6 DUSP7 DUSP8 DYNC2H1 DYNC2I2 DYNLT1 DYRK1B DYRK2 E2F1 E2F2 E2F7 EBNA1BP2 ECHDC3 ECRG4 EDAR EEA1 EED EEF1A2 EEF1AKMT3 EEF1AKMT4 EEF1E1 EEPD1 EFEMP2 EFHC2 EFNA1 EGR1 EGR2 EGR3 EGR4 EIF2B3 EIF2S2 EIF4EBP1 EIF4G3 EIF5A EIF5AL1 EIF6 ELAPOR1 ELL2 ELOVL6 ELOVL7 EMILIN1 EML2 EMP1 ENO1 ENPP5 EPAS1 EPB41 EPB41L3 EPHA1 EPHA4 EPHB3 EPHB6 EPHX2 EPOP EPPK1 ERBB3 ERG ERMN ERMP1 ERN1 ERP27 ERRFI1 ERVH48-1 ESM1 ESPL1 ESPN ETF1 ETFA ETV7 EVI5 EXO1 EXOSC4 EXOSC8 EZH2 F12 FABP4 FABP5 FADS3 FAH FAIM FAM110C FAM111A FAM111B FAM117B FAM167A FAM20A FAM20C FAM227B FAM241A FAM78A FAM89A FAM8A1 FARSA FARSB FAS FASN FBF1 FBLN5 FBN1 FBP1 FBXL16 FBXL6 FBXO15 FBXO32 FBXO6 FCER1A FCER2 FCGR2A FCGRT FCMR FCN1 FCRL6 FDXACB1 FEN1 FEZ1 FGD3 FGF9 FGFBP2 FGFR4 FGL2 FHIT FITM2 FJX1 FKBP1C FKBP4 FLOT1 FLT1 FLT3 FMO5 FN3K FNBP1L FOS FOSB FOSL1 FOSL2 FOXJ1 FOXM1 FOXP4 FPGS FPR3 FRAT1 FRAT2 FRMD4B FRMPD3 FRY FSBP FSD1 FST FSTL3 FTL FUBP1 FUOM FURIN FUS FXYD7 FYB1 FZD1 FZD2 G6PD GAB1 GAB2 GABPB1 GADD45G GAL3ST4 GALE GALNT12 GALR2 GAPDH GAPT GAR1 GARRE1 GART GAS2L1 GAS7 GATA2 GATA6 GBGT1 GBP3 GBP5 GBP6 GCK GCLM GCSAML GDF7 GDPD1 GDPD5 GEM GFI1 GFUS GIMAP1 GIMAP2 GIMAP4 GIMAP5 GIMAP6 GIMAP7 GIMAP8 GINS1 GINS2 GINS3 GJB2 GJB6 GK GLA GLB1L2 GLDC GLG1 GLIPR1 GLIPR1L2 GLIS2 GLIS3 GLRX3 GMNN GMPPB GNA15 GNAO1 GNG7 GNG8 GNGT2 GNL2 GNL3 GNPDA1 GOLGA7B GOLM1 GOT1 GP5 GPA33 GPAT2 GPATCH4 GPC1 GPC4 GPR137 GPR141 GPR146 GPR15 GPR150 GPR171 GPR25 GPR35 GPR84 GPRASP1 GPRASP2 GPRIN1 GPS2 GPSM3 GPT2 GRAMD1B GRAMD1C GRAP GREM1 GRPEL1 GSN GSTM2 GSTM4 GSTO2 GSTP1 GTF2H2 GTF3C6 GTPBP4 GYPC GZMB GZMH H1-2 H2AC11 H2AC6 H2BC5 HACD4 HAS3 HASPIN HAVCR1 HAVCR2 HBEGF HCAR2 HCN2 HDX HEATR5B HECW2 HELLS HEMGN HERC3 HERPUD1 HES6 HFE HIC1 HIF1A HIGD1A HILPDA HIVEP1 HK2 HKDC1 HLA-DMA HLA-DMB HLA-DOA HLA-DPA1 HLA-DPB1 HLA-DQB2 HLA-DRB1 HLA-DRB5 HLA-E HLX HMBS HMGB3 HMGCS1 HMGN5 HMMR HMOX1 HNRNPAB HOMER1 HOMER2 HOOK2 HOXB9 HPCAL4 HPDL HRAS HRH1 HRH2 HRH4 HSD17B11 HSF5 HSP90AA1 HSP90AB1 HSPA1B HSPA2 HSPA6 HSPA9 HSPB1 HSPBP1 HSPD1 HSPE1 HSPH1 HUWE1 HVCN1 HYAL2 HYKK HYOU1 IARS1 ICAM1 ICOS ID2 ID3 IDH3A IDI1 IER3 IER5 IFI35 IFIT1 IFIT2 IFNG IFNLR1 IFRD2 IFT172 IFT56 IFTAP IGFBP3 IGSF3 IGSF9B IKZF4 IL10 IL10RA IL11RA IL12RB2 IL13 IL13RA1 IL15RA IL16 IL17A IL17F IL17RA IL17RB IL17RE IL18R1 IL18RAP IL1A IL1B IL1R1 IL1R2 IL1RN IL21 IL22 IL23R IL26 IL2RA IL2RB IL3 IL31 IL33R IL3RA IL4 IL4I1 IL4R IL5 IL7 IL7R IL9 IL9R ILDR2 ILF2 IMPDH2 INHBA INPP4A IPCEF1 IQSEC1 IRAG2 IRAK1 IRAK2 IRF4 IRF5 IRF6 IRF8 IRGQ IRS2 ISM1 ISOC2 ITGA2 ITGA5 ITGA6 ITGB2 ITGB3 ITGB5 ITGB7 ITM2B ITPKB ITPRIPL1 IZUMO4 JAG2 JDP2 JMJD7-PLA2G4B JSRP1 JUNB JUP KALRN KBTBD3 KBTBD8 KCNC3 KCNH4 KCNK13 KCNK5 KCNMB4 KCNN4 KCNQ1 KCTD7 KIAA0825 KIAA1549 KIF19 KIF1A KIF2C KIFC1 KIFC3 KIRREL2 KISS1R KIT KLC2 KLF10 KLF2 KLF3 KLF4 KLF5 KLHDC1 KLHL22 KLHL24 KLHL3 KLHL32 KLHL34 KLHL5 KLRB1 KLRF1 KLRG1 KMO KPNA2 KPTN KRT1 KRT2 KRT72 KRT73 KSR1 LACC1 LACTB LAG3 LAIR1 LAMA5 LAMTOR5 LAPTM5 LARP1B LARP4 LAYN LBH LDAF1 LDHA LDLR LDLRAP1 LEF1 LEPROTL1 LGALS14 LGALSL LGMN LGR4 LGR6 LHFPL6 LIAT1 LIF LILRB2 LIMA1 LINC02798 LINGO3 LMAN1 LMCD1 LMNB2 LMO2 LMTK3 LONRF1 LPAR5 LPAR6 LPCAT2 LPCAT3 LPL LRFN4 LRG1 LRP1 LRP12 LRP8 LRRC2 LRRC20 LRRC32 LRRC37B LRRC42 LRRC7 LRRIQ3 LRRK1 LRRK2 LRRN3 LSM2 LTA LTBP2 LXN LY6G5C LY9 LYL1 LYRM4 LYRM9 LYZ MAD1L1 MAD2L2 MAF MAFF MAFG MAGI2 MAGOHB MAK MAK16 MAMDC4 MAML2 MAML3 MAMLD1 MAN1C1 MANBA MANF MAOA MAP1LC3A MAP2K6 MAP3K1 MAP3K8 MAP4K5 MAP7D1 MAPK11 MAPK6 MAPKAPK3 MARCHF1 MARCHF8 MARCKSL1 MATCAP1 MATN2 MB21D2 MBLAC2 MBNL3 MBP MCEMP1 MCM10 MCM2 MCM4 MCM6 MCOLN3 MCRIP2 MCUB MDK ME3 MECR MED27 MEGF6 MEGF9 MELK MEOX1 METRN METTL1 MEX3A MFGE8 MFSD2A MFSD2B MGAT3 MGAT4A MGAT5B MIEF2 MIF MIMS2 MINDY1 MINK1 MIX23 MKX MLC1 MLLT11 MLLT3 MMAB MMD MME MMP1 MMP14 MMP19 MMP24 MMP28 MMP7 MMRN1 MN1 MNDA MOK MORN2 MORN3 MPDU1 MPEG1 MPHOSPH6 MPIG6B MPO MPP7 MPV17L2 MPZL2 MRC1 MRC2 MRPL12 MRPL13 MRPL14 MRPL15 MRPL24 MRPL27 MRPL28 MRPL3 MRPL4 MRPL47 MRPL52 MRPS7 MRRF MRTFA MRTO4 MS4A1 MSC MSMO1 MSR1 MT1E MT1F MT1G MT1H MT1X MT2A MT3 MTERF4 MTFP1 MTFR2 MTHFD1 MTHFD1L MTHFD2 MTMR2 MTSS1 MTUS1 MVK MX2 MXD4 MXRA8 MYB MYBL1 MYBL2 MYCL MYDGF MYL6B MYLIP MYO16 MYO19 MYO1B MYO1F MYOF MYOM1 MZB1 N4BP3 NAA10 NAA15 NAAA NAB1 NABP1 NABP2 NACAD NAMPT NANP NANS NAPSA NATD1 NAV2 NBPF15 NBPF20 NCAPG NCAPH NCCRP1 NCF2 NCR3LG1 NCS1 NDFIP2 NDRG2 NDUFAB1 NDUFAF1 NEDD9 NEFL NELL2 NET1 NETO2 NEURL1 NEURL3 NEXMIF NF1 NFAT5 NFE2L3 NFIA NFIL3 NFKB1 NFKB2 NFKBIA NFKBIB NFKBID NFKBIE NFKBIZ NHERF1 NHLRC4 NHP2 NHS NHSL2 NHSL3 NID1 NINJ1 NIP7 NIPAL4 NLN NLRC3 NLRP1 NLRP3 NMB NME1 NMT2 NOC2L NOC4L NOCT NOD2 NOG NOL10 NOL3 NOL4L NOLC1 NOP16 NOP58 NOSIP NOTCH2NLC NPAS2 NPM3 NPR3 NPTXR NPW NR1D1 NR3C2 NR4A1 NR4A2 NR6A1 NRARP NRCAM NRSN2 NSG1 NT5DC2 NT5E NTN4 NTNG2 NTRK1 NUAK2 NUDCD1 NUDT13 NUDT7 NUDT8 NUMA1 NUMBL NUP188 NUP62 NUTF2 NUTM2D NXT1 OBSCN OCM ODC1 OIP5 OLFM2 OPLAH OPN3 OPRL1 OR4D1 ORAI3 ORC1 ORC6 OSBPL5 OSCAR OSM OTUB2 OTUD1 OTUD6B OTULINL P2RX5 P2RX7 P2RY10 P2RY14 P2RY8 P4HA2 PACS1 PACSIN1 PACSIN3 PADI2 PAFAH2 PAG1 PAICS PAIP2B PAK1IP1 PALM2AKAP2 PANX2 PAQR8 PARP15 PARVB PASK PBX1 PBX4 PBXIP1 PCBP3 PCDH1 PCK2 PCMTD1 PCMTD2 PCNX2 PCOLCE PCSK5 PCYOX1 PDCD1 PDCD2L PDCD5 PDE2A PDE4DIP PDE7A PDE7B PDF PDGFA PDGFB PDGFD PDIA5 PDIA6 PDK2 PDSS1 PDZD2 PEG10 PELI1 PES1 PFAS PFDN2 PFDN6 PFKFB2 PFKP PGAM1 PGAM4 PGK1 PHB1 PHF20L1 PHGDH PHKA1 PHLDA1 PHLDA2 PHLDB1 PHLDB2 PHPT1 PI16 PIGW PIK3CG PIM2 PIM3 PINK1 PIR PITPNC1 PITRM1 PIWIL4 PKIB PKM PKMYT1 PKN3 PLA2G4C PLA2G7 PLAAT5 PLAG1 PLAGL2 PLAT PLAU PLAUR PLBD1 PLCD1 PLCG1 PLCH2 PLCL2 PLEKHB1 PLEKHG2 PLEKHG3 PLEKHN1 PLIN2 PLK2 PLLP PLOD1 PLPP1 PLPP6 PLPPR2 PLTP PLXDC2 PLXNB1 PLXND1 PMAIP1 PMF1 PMM2 PNO1 PNPLA7 PNPT1 POC1A POGLUT2 POLD2 POLE2 POLR1C POLR1G POLR2H POLR3G POMP POP1 POP7 POU2AF1 POU3F1 POU6F1 PPA1 PPARG PPIF PPIH PPIL1 PPP1R14B PPP1R15A PPP1R3E PPP5C PPTC7 PRDM1 PRDX1 PRDX3 PRDX4 PRKACB PRKG2 PRKN PRMT1 PRMT5 PROB1 PROCR PRPF40B PRR12 PRR22 PRR7 PRRC2B PRRT1 PRSS21 PRSS23 PRSS35 PRX PSAT1 PSEN2 PSMA1 PSMA3 PSMA5 PSMA6 PSMA7 PSMB2 PSMB3 PSMB5 PSMB6 PSMC1 PSMC3 PSMC3IP PSMC4 PSMD1 PSMD11 PSMD12 PSMD13 PSMD14 PSMD3 PSMD6 PSMD7 PSMD8 PSME2 PSME3 PSPH PTCH1 PTGDR2 PTGER2 PTGER4 PTGFRN PTGIR PTGR3 PTPN4 PTPN7 PTPRO PTRH1 PTS PUM3 PUS1 PUS7 PVR PXDC1 PXMP4 PXN PYCARD PYCR1 PYCR3 PYHIN1 PYROXD2 QRICH2 QTRT1 RAB11FIP1 RAB19 RAB37 RAB3A RAB7B RABGGTB RAC3 RAD51 RAD51AP1 RAD54L RAG1 RALB RALGPS2 RAN RANBP1 RAP1GAP2 RAPH1 RASA3 RASAL1 RASGEF1A RASGRF2 RASGRP2 RASGRP3 RASGRP4 RASL11A RASSF3 RASSF6 RBBP8 RBKS RBL2 RBM19 RBM3 RBM43 RCAN2 RCAN3 RCBTB2 RCC1 RCL1 RCN1 RCSD1 RDX REL RELB REM2 REN REPS2 RETREG1 RFC4 RFX5 RFXAP RGCC RGL1 RGL4 RGMB RGS1 RGS16 RGS18 RGS5 RGS9 RHBDD3 RHEBL1 RHOB RHPN2 RIMBP3 RIMKLA RIN3 RIOK1 RIPK2 RIPOR2 RNASE6 RNASEL RNASET2 RNF144B RNF166 RNF175 RNF19A RNF207 RNF208 RNF44 ROMO1 RPF2 RPL22L1 RPL26L1 RPL39L RPP40 RPS6KL1 RRAD RRAS2 RRM2 RRP1 RRP12 RRP9 RRS1 RTN2 RTN4R RTN4RL1 RTP5 RUSC2 RUVBL1 RUVBL2 RWDD2A S100A4 S100B S1PR4 S1PR5 SACK1F SACK1G SALL2 SAMD10 SAMD3 SAMD4A SAP30 SAPCD2 SARAF SARS2 SBK1 SCARB1 SCARF2 SCCPDH SCD SCD5 SCFD2 SCGB3A1 SCML2 SCML4 SCNN1A SDC4 SDK1 SDK2 SEC11C SEC61A2 SECTM1 SEH1L SELENOI SELPLG SEMA3G SEMA4C SEMA6C SEMA7A SENP7 SEPTIN3 SEPTIN4 SEPTIN8 SEPTIN9 SERINC5 SERPINA1 SERPINB2 SERPINE1 SERPINE2 SERPINF1 SERPINI1 SESN2 SETBP1 SETD1B SFPQ SFRP5 SFXN2 SFXN4 SGCD SGK1 SGO1 SGPP2 SGSM1 SH2D1B SH2D2A SH2D3C SH2D4A SH3BGRL SH3RF3 SHCBP1 SHF SHISA2 SHISA5 SHISAL2A SHMT2 SHTN1 SIAH2 SIAH3 SIDT1 SIGIRR SKA3 SLAMF6 SLC11A2 SLC14A1 SLC16A1 SLC16A10 SLC16A11 SLC16A13 SLC16A2 SLC16A3 SLC16A5 SLC16A9 SLC17A9 SLC18B1 SLC19A1 SLC19A2 SLC1A3 SLC1A5 SLC22A17 SLC22A23 SLC25A10 SLC25A19 SLC25A20 SLC25A22 SLC25A33 SLC25A39 SLC25A42 SLC25A43 SLC25A45 SLC25A5 SLC27A2 SLC27A3 SLC27A4 SLC29A1 SLC2A14 SLC2A6 SLC30A1 SLC35B1 SLC35D4 SLC35E2B SLC35F2 SLC37A2 SLC37A3 SLC38A5 SLC39A14 SLC3A2 SLC40A1 SLC41A2 SLC43A3 SLC44A5 SLC46A3 SLC4A4 SLC5A6 SLC60A1 SLC67A1 SLC6A9 SLC7A1 SLC7A5 SLC7A8 SLC8A1 SLC8B1 SLC9A9 SLCO4A1 SLFN5 SLIRP SLX9 SMAD1 SMAGP SMAP2 SMIM10L2A SMIM14 SMIM35 SMKR1 SMOX SMPD2 SMTN SNAI3 SNED1 SNPH SNRK SNRNP25 SNRNP70 SNRPA SNRPA1 SNRPB SNRPD1 SNRPG SNX10 SNX11 SNX18 SNX9 SOCS1 SOCS3 SORL1 SOWAHD SOX8 SPACA9 SPAG1 SPATS2L SPHK1 SPI1 SPINT2 SPIRE1 SPN SPNS3 SPOCK2 SPON1 SPP1 SPPL2A SPR SPRY4 SPTAN1 SPTBN1 SPTBN5 SQLE SQSTM1 SRA1 SREBF1 SREBF2 SRF SRGAP2 SRGAP2B SRGAP3 SRGN SRM SRRT SRSF1 SRSF2 SRSF3 SRSF6 SRSF7 SRXN1 SSBP2 SSTR3 ST3GAL6 ST6GALNAC1 ST6GALNAC2 STAB1 STAG3 STAP2 STARD4 STAT3 STIP1 STK32C STK38 STMN3 STOML2 STOX1 STRIP2 STX11 STX1A SULF2 SULT1B1 SUN2 SUSD3 SUSD4 SUV39H2 SYN2 SYNE1 SYNGR2 SYNGR3 SYNM SYNPO2 SYP SYTL1 TAF4B TAFA1 TAFA2 TAL1 TALDO1 TANK TAP1 TARS1 TBC1D10C TBC1D4 TBKBP1 TBL3 TBX21 TBXA2R TC2N TCEA3 TCEAL2 TCEAL8 TCEAL9 TCF4 TCF7 TCP1 TCP11L2 TEAD3 TECPR1 TEDC2 TENM1 TESC TET1 TEX19 TEX30 TFDP2 TFE3 TFRC TGFA TGFBI TGFBR2 TGM2 THBD THBS1 THEMIS2 THOC6 THOP1 THRA TICRR TIFAB TIMELESS TIMM13 TIMM17A TIMM23 TIMM23B TIMM44 TIMM50 TIMM8A TIMP2 TIMP3 TIPE2 TIPIN TJP3 TK1 TKTL1 TLCD1 TLCD3A TLE4 TLE5 TLR1 TLR3 TLR5 TLR8 TM2D3 TM4SF1 TMC6 TMC8 TMCC3 TMEM107 TMEM116 TMEM120A TMEM120B TMEM123 TMEM132E TMEM135 TMEM147 TMEM150C TMEM154 TMEM169 TMEM176A TMEM176B TMEM187 TMEM200A TMEM204 TMEM208 TMEM217 TMEM229B TMEM245 TMEM272 TMEM273 TMEM45B TMEM63A TMEM64 TMEM71 TMEM80 TMEM86A TMEM88 TMEM91 TMEM97 TMIE TMIGD2 TMPRSS13 TMPRSS3 TMPRSS6 TMT1A TMX4 TNF TNFAIP3 TNFRSF12A TNFRSF18 TNFRSF4 TNFRSF8 TNFRSF9 TNFSF11 TNFSF13B TNFSF14 TNFSF9 TNIK TNIP2 TNIP3 TNNT3 TNRC6C TNS4 TNXB TOB1 TOE1 TOM1L2 TOMM22 TOMM40 TOMM40L TONSL TOX2 TP53I11 TP53INP2 TPBGL TPCN1 TPI1 TPM2 TPM4 TPRG1 TPST1 TRA2B TRAF3IP3 TRAF4 TRAM2 TRANK1 TRAP1 TREM1 TREML2 TREX2 TRIB1 TRIB2 TRIB3 TRIM2 TRIM9 TRIP13 TRIQK TRMT1 TRPV1 TRPV3 TSC22D1 TSHZ1 TSPAN14 TSPAN17 TSPAN18 TSPAN2 TSPAN32 TSR1 TSSK6 TTC16 TTC27 TTC28 TTC7B TTC9 TTK TTN TTYH2 TUBA1B TUBA1C TUBB TUBB2A TUBB4B TUBG1 TUFM TWIST1 TXN TXNDC5 TXNRD1 TYMP TYMS TYRO3 TYROBP UBB UBE2C UBE2S UBE2T UBXN11 UBXN8 UCHL3 UCK2 UHRF1 ULBP1 ULBP2 UNC45B UNC5CL UQCC2 UQCC4 UQCRQ URB2 USP49 USP53 UTP11 UTP15 UTP20 UTP4 UTP6 UTRN VARS1 VCP VDAC1 VDR VEGFA VIPR1 VLDLR VMO1 VNN2 VSIG1 VSIG10L VSIR VWCE WARS1 WDFY3 WDFY4 WDR12 WDR18 WDR4 WDR43 WDR46 WDR77 WDR86 WIPI1 WNK2 WNT1 WNT5A WNT5B WNT7A XPO1 XPO5 XPOT XRCC2 XYLB XYLT1 YARS1 YBX3 YIF1A YPEL1 YPEL2 YPEL3 YPEL4 YRDC YWHAE YWHAG YWHAQ ZACN ZBED11 ZBED2 ZBED8 ZBP1 ZBTB18 ZBTB20 ZBTB32 ZC3H12A ZC3H12B ZC3H12D ZC3H6 ZC3HAV1L ZCCHC18 ZDHHC16 ZDHHC18 ZFHX2 ZFP14 ZFP36L2 ZFP69B ZFP92 ZKSCAN3 ZMAT1 ZMYM1 ZNF165 ZNF185 ZNF224 ZNF267 ZNF276 ZNF33B ZNF350 ZNF362 ZNF366 ZNF396 ZNF415 ZNF425 ZNF429 ZNF439 ZNF44 ZNF467 ZNF491 ZNF521 ZNF540 ZNF550 ZNF554 ZNF563 ZNF593 ZNF606 ZNF610 ZNF618 ZNF683 ZNF69 ZNF704 ZNF711 ZNF75D ZNF763 ZNF792 ZNF823 ZNF831 ZNF862 ZNG1A ZNRD2 ZNRF1 ZNRF3 ZSWIM5 ZWINT
Column: mmc2.xlsx-Activated_TB-PE_vs_Unstimulated-row_names

Paper: PMC11269811 (part 1 of 3)
